Paper: PMC11665559 (part 2 of 2)
Gene lists read by software from the paper's tables and supplementary files (Rummagene). Names were converted to human gene symbols, whatever the organism studied; row order is not kept.

Column: jciinsight-9-183889-s131.xlsx-Fig2DiffBind_MYB_TR-PLEvsNTC-WT-Nearest_Ensembl
Genes (309): IL23A, DIAPH1, GDI2, ARL6IP1, PTPA, MORN3, MYLIP, VPS37C, ABCA9, EMP3, SF3B1, ADAMTS3, COL23A1, ILF2, QPCTL, ZNF79, SLC31A2, CWH43, SPI1, NFE2L2, CEP350, PRKCE, PRG3, RAD54L, CEP43, CKAP2, PIK3R3, PPP1R13L, MEPCE, CD53, COQ10B, RNF10, COX7A2, CIC, PPP6R1, RREB1, CNOT8, PAPSS1, HMGCR, NDUFAF3, GAPVD1, ALKBH5, MPP1, PEX14, CKS1B, CENPC, TNFRSF1A, SEMA6B, COPG1, SMTN, RUVBL2, MAP1B, FBL, PHF19, GNL3L, ADAMTS14, RPGRIP1, SNRPG, USP5, CCP110, GTPBP1, SUOX, CCND3, UBB, TBCE, UBE2T, EIF5A, RUMY1, CMTR1, TMBIM6, OGG1, DIXDC1, MUS81, ZNF221, RYBP, DACT3, ANKRD36C, CBLL1, LYRM1, CORO2A, DDX39A, HNRNPUL1, ZNF217, PEX19, EIF4E, NHLRC4, COX20, ARAF, MIB1, HSD17B12, TRA2B, CFAP20, PIK3CB, XK, MAZ, MAPRE2, PTGES3, SLC35G2, AREG, ZBTB3, DYRK1A, TMEM141, ZNF507, POC1A, PSENEN, APLF, UBE2L3, DCAF11, MIGA2, LSM3, CD68, CIAO2A, CDV3, CRB1, TXNRD1, MLN, GFOD2, CSTPP1, CCDC15, SPRED2, AMN1, ZNF224, TTL, ADD2, SLAIN2, POC5, GPN3, TRIM41, IFT122, RFX5, FANCM, MORF4L2, GBF1, SNRPA, SUCO, FAM171A1, MIIP, CCDC18, ZNF789, UQCR11, CCT6B, CDCA8, RNASEH2A, IVNS1ABP, HSPA4L, NFYA, ZNF800, EZH2, RBM47, RABEP2, MTMR12, ITPR1, TAX1BP1, SEPTIN11, FBXO24, FZR1, YPEL1, PHF20, ZNF184, HNRNPC, NDUFS2, TMX2, RASGEF1B, CBX5, TENT2, STX4, ERRFI1, ADCY10, SNX4, CNKSR3, CCDC70, SLC26A1, CBFA2T3, USP32, CDC20, LITAF, DHRS3, CHP1, FMC1-LUC7L2, ARHGAP35, DHRS9, TAF1, BLOC1S3, ZBTB5, U2AF2, DSE, LTV1, SLC25A35, CGGBP1, PNISR, NUMB, ETV6, ATR, PTTG1IP, ANKRD55, THAP8, LIPH, UBE3D, ABHD2, WDR7, HACL1, MPV17L2, ZNF565, PRF1, VAPA, THOC1, ZNF292, UTP11, CDT1, F2RL1, TMEM69, AURKAIP1, PRPF38B, ANXA7, RBM14-RBM4, CENPM, MACF1, VIM, BRD8, EEPD1, TNS4, ANKRD36B, COMT, BMPR1A, LETMD1, C2orf69, CDK19, CA8, PDCD6IP, F11R, PLA2G12A, RUNX2, PCNX3, FGD2, CDC42BPA, GLCCI1, MBOAT1, TUBA1B, TBL2, UBAC1, TFPI, TTC9C, METTL21A, GPBP1L1, SRSF3, CENPF, CAPNS1, MORF4L1, ZBTB35, MTERF2, ASH1L, SYNGR4, SLC30A6, PPM1G, NSRP1, KRT19, BTN3A2, CYSTM1, EMC3, EVI5, FKBP4, TMEM170A, IYD, H2BC11, PPIL1, CEP76, VWA5A, PABPC1, GALNT2, SWT1, MGST3, SESN1, MRPL34, CCDC61, FOS, RPS15A, AP3B1, LYRM7, HNRNPF, TMPRSS5, SFXN5, FBRS, TRMT11, FAM135A, RCAN1, DDIT3, CIT, USP22, ATXN7L3B, REV1, PFKP, DHX35, USP4, NEU3, ST7, GALNT5, HDGFL2, RFX7, GGACT, ABO, H3-3B, REXO5, SAFB, POLR3B, SEC63, GOPC, STIL, PSMD8, ZNF768

Column: jciinsight-9-183889-s131.xlsx-Fig2DiffBind_MYB_TR-PLEvsNTC-WT-Gene_Name
Genes (310): PTPA, UBE2L3, THOC1, GGACT, MAZ, IL23A, UQCR11, RPGRIP1, CBFA2T3, ADD2, USP22, HDGFL2, CDV3, CKAP2, TNS4, U2AF2, USP32, PRPF38B, SEC63, AREG, DDX39A, EIF4E, PHF20, VPS37C, SESN1, RBM14-RBM4, CIAO2A, HMGCR, MORF4L2, TMX2, CCND3, TMPRSS5, SNX4, ARL6IP1, SLC26A1, TAX1BP1, ABHD2, DACT3, VIM, GFOD2, SF3B1, CIC, CDK19, COX20, STIL, SPRED2, HNRNPC, GLCCI1, C2orf69, CEP350, USP5, ARAF, LYRM1, UBE2T, SNRPG, COMT, SEMA6B, DCAF11, TMEM170A, GTPBP1, TBCE, THAP8, SLC35G2, FANCM, PRF1, LSM3, PLA2G12A, NFE2L2, ATXN7L3B, LYRM7, RUNX2, CNOT8, FGD2, TMBIM6, TTC9C, TAF1, CWH43, FBXO24, NEU3, LETMD1, CDC20, SNRPA, BRD8, FAM171A1, TMEM69, TBL2, CRB1, VWA5A, ZBTB3, GAPVD1, SUOX, NHLRC4, RYBP, HSD17B12, CFAP20, SLAIN2, MPP1, DIXDC1, PTGES3, TXNRD1, TTL, FMC1-LUC7L2, DIAPH1, PSENEN, MBOAT1, DHRS9, PPIL1, DHX35, MTMR12, TNFRSF1A, PABPC1, STX4, PRG3, RPS15A, MORN3, H2BC11, PPP1R13L, ADCY10, CBLL1, EZH2, RBM47, RAD54L, MORF4L1, POC5, CDC42BPA, ZNF507, GNL3L, EIF5A, ETV6, ILF2, MAPRE2, GPN3, LITAF, TMEM141, PRKCE, GBF1, RCAN1, ZBTB35, PPM1G, NDUFS2, H3-3B, BMPR1A, CIT, PEX19, FBL, POC1A, LIPH, RASGEF1B, SFXN5, MEPCE, CGGBP1, EEPD1, WDR7, CKS1B, UBAC1, PFKP, IYD, PTTG1IP, ST7, HSPA4L, USP4, GDI2, ERRFI1, GPBP1L1, CHP1, CNKSR3, METTL21A, YPEL1, RFX5, COQ10B, LTV1, CMTR1, F2RL1, MYLIP, APLF, TRIM41, RFX7, CCDC61, PEX14, ZBTB5, ZNF768, SLC25A35, ATR, ZNF224, TRA2B, SRSF3, ITPR1, ARHGAP35, F11R, CD53, ZNF789, TUBA1B, ADAMTS3, RUMY1, PHF19, ANKRD36B, OGG1, ZNF565, FOS, GOPC, IFT122, CCP110, KRT19, PCNX3, GALNT5, SWT1, SYNGR4, CCT6B, ANXA7, UBE3D, AURKAIP1, FZR1, RNASEH2A, PNISR, VAPA, TFPI, DHRS3, AMN1, PIK3R3, FKBP4, ZNF800, PAPSS1, RNF10, SLC31A2, CYSTM1, BTN3A2, GALNT2, HOMEZ, COL23A1, DYRK1A, EMC3, ZNF292, QPCTL, RUVBL2, SLC30A6, PIK3CB, ZNF79, MLN, EVI5, ADAMTS14, TENT2, CD68, RABEP2, PDCD6IP, CCDC18, DSE, NUMB, CORO2A, SPI1, SAFB, CENPC, CA8, ZNF184, CDT1, ALKBH5, MACF1, MGST3, MUS81, IVNS1ABP, HNRNPF, MIB1, TRMT11, HACL1, ZNF221, ANKRD36C, MRPL34, ABCA9, REV1, CCDC15, UTP11, NDUFAF3, CENPM, CEP43, AP3B1, XK, EMP3, FAM135A, COPG1, NSRP1, CDCA8, REXO5, CAPNS1, UBB, ZNF217, ASH1L, CENPF, SUCO, SMTN, MTERF2, PPP6R1, CCDC70, ANKRD55, CBX5, ABO, BLOC1S3, CEP76, PSMD8, MPV17L2, DDIT3, COX7A2, NFYA, CSTPP1, MIIP, MIGA2, RREB1, MAP1B, SEPTIN11, HNRNPUL1, FBRS, POLR3B

Column: jciinsight-9-183889-s132.xlsx-Sheet1-Unnamed_1
Genes (321): MTHFD2, CD70, SERINC3, WDR55, WRNIP1, ABCB8, SLC39A9, ATP2B4, KIF24, CAPNS1, ANKRD36C, SLC1A4, PPP6R1, UBE2S, MDM2, ARMC1, GFI1, TRIM41, UBE2C, STAM, EXOC1, COX20, ZSCAN31, DDX11, R3HCC1, CGGBP1, DENND4A, RHEB, DNAJC14, SLC26A6, RCAN1, ZNF700, CD68, SF3B1, CD84, PRADC1, GBF1, EEF1AKMT4-ECE2, RSL24D1, RFX1, TAF1, NXT1, MOSPD3, CIC, ZHX2, ATXN7L3B, SYNGR4, INTS7, SLC25A19, CENPC, USP22, TARDBP, KLHDC9, DACT3, SNX20, TESMIN, RFX5, CLCN6, CDK2AP2, CLTC, RUVBL2, GTPBP1, UQCRC2, OGG1, ACOT13, ABCD2, TFB1M, MSL2, GAPT, GCDH, CD79A, F3, GET3, RACGAP1, MPV17L2, MYB, ANK1, FADD, IL16, CEP97, RGS16, THAP5, BORCS7, ZNF768, CSTF1, NEU3, PSMA6, UBP1, PRR13, TNFRSF17, CDC20, ZNRF2, LYRM7, MACROD1, PRKAB1, IGFBP7, TTBK2, TOR3A, HEBP2, ELF1, MARCHF6, CTDSPL2, STPG2, ARMC10, SHQ1, PCGF5, CD244, RND2, ZNF292, PAQR6, BCAS3, IER5, NEK2, LY86, NPEPL1, RAC2, APEH, CDV3, TNPO2, CYTH2, SRSF10, PIAS4, PCNX3, RIPOR2, FCGR2B, FCRL6, ACAP2, SLC16A3, APOBEC3G, CCPG1, TDP2, ATF5, MSANTD1, PTGES3, TMEM60, UBA1, TBL2, HDGFL2, ATP5F1B, H3C15, SLC25A23, DNAJB1, PIN1, CXCR4, PSMB10, CBLB, DMTF1, CWC25, SDCCAG8, H3C14, REPIN1, SLC22A14, RUMY1, C9orf72, IQGAP2, SKA2, PPOX, COXFA4, UBA52, TMBIM6, IL6R, ELOC, CUTA, SLC30A1, H2BC11, DGKZ, MIIP, TRIM37, PEDS1, KAT6B, FCHSD2, MAP3K3, SAMD9L, FBRS, CENPM, ATP5F1D, POLG, SP1, PDCD1, MTMR4, PACC1, MBNL2, ZNF775, SIGLEC1, ANKRD28, CEP164, DHTKD1, MC1R, PTPN23, AFF3, THAP8, AP4S1, EIF3D, ARF3, ZDHHC17, HSD17B7, TLE6, NDUFAF3, SLC60A2, ANXA2R, GBE1, CBFA2T3, ALKBH5, NBN, STARD10, PLEKHG2, UMODL1, EID1, CDK19, TMEM210, RTN4, NCF1, OSM, POU2F1, MRTFA, IRAG2, BBS10, ZBTB5, C1QTNF3, SPSB3, AKAP3, LNPEP, PTCRA, SNUPN, MEA1, AURKAIP1, ARHGAP4, HNRNPUL1, SP2, DAPK3, NEDD9, CHCT1, SWT1, APBB1IP, NEMP1, UNC13D, TMEM14B, NAPA, ZBTB11, GNPTAB, BSG, USP5, DCAF11, TNPO3, ILF2, TBC1D10B, FBXO34, MAP1LC3B2, PPM1B, DCAF15, SAXO1, LRFN4, NOS1AP, TBL1XR1, COX6A1, TREML2, LETMD1, TMA16, RUMY4, CKAP2L, C5orf34, RAB43, MYL11, PRR14, ZBTB7A, SAYSD1, DIXDC1, KANSL1L, ZRANB3, NFATC4, FCHO1, AKTIP, TNRC18, U2AF2, KAT7, UCKL1, ABHD2, TOGARAM1, REXO5, CDH17, SYPL1, NPLOC4, SAC3D1, PTBP1, CGAS, CBLL1, HNRNPC, ANKRD36B, TIPARP, GINS2, NUCKS1, HOMEZ, MAP4, PACS2, CDK5RAP3, C12orf57, MCM3, ATP8B2, CCDC163, MINDY1, CCNK, TP63, CANX, FH, LGALS9C, COA4, ENTPD6, ZBTB25, DOCK8, ISG20, FBXO24, ANKRD27, S100PBP, FHIP1A, ALOX5AP, MED29, AAAS, VAMP1, UHRF2, LYN, CITED2

Column: jciinsight-9-183889-s132.xlsx-Sheet1-Unnamed_2
Genes (624): METTL2B, CDC25A, RNF223, NUP88, HOMEZ, MEF2B, SLA2, MAP3K14, FCER2, CLTC, SPAG6, NPEPL1, R3HCC1, CHMP7, NUDT17, ODC1, PSMB8, MED10, ANG, GAPT, OCSTAMP, ANTKMT, PPP6R1, TSTD1, NDFIP1, POP7, MINDY1, AKAP3, RAB43, FOS, LY86, CNOT1, LRRC53, PACC1, PRKAB1, BIN1, VPS29, CAPRIN1, EGR1, SPATC1, ZNF383, STAMBPL1, FKBP2, WDR55, TPCN1, SLC12A4, TMEM129, NBPF12, STX18, CSE1L, ARHGAP4, KLRC2, SLC6A6, ZNF805, LSP1, TACC1, MAP2K1, PTPN7, MOSPD3, LRRC34, LGALS9C, NCF1, TARS2, TMED4, CDH17, STIP1, SLC45A4, JMJD1C, FPGS, FMO4, KMT5A, VPS72, TXNDC12, SGTA, WDR5B, BTAF1, CRKL, KDM1B, FPGT, CDKN1A, HSD17B7, DTX2, KDM4A, FCRL6, ZNF678, RIPOR2, EOLA1, MAPRE2, SLC25A24, TAGLN2, TOR3A, CBFA2T3, SH2D4B, KCNAB2, TMT1A, SH2B2, MRPL34, RNF149, CGAS, MICOS13, ANKRD33B, CTSG, METTL2A, SMPD3, AKAP19, ELMO2, CCM2, H2BC5, PPCDC, SPAG8, ECT2, RPA3, AIDA, HIRIP3, ACOT7, ARF3, RPS19, REPIN1, UBFD1, DIXDC1, FCRLA, CATSPERQ, APELA, BTD, ADCK5, THAP1, DDX11, VPREB1, PRCC, SLC26A4, RAB18, RPS26, TAPBPL, SYPL1, CD68, SERPINI1, PLK3, RUBCNL, RGS16, PPM1B, OGFRL1, LASP1, DERL3, IL6R, RANGRF, EEF2K, DNAJB4, CITED2, DEF8, TLR9, TAB2, MYADM, VSIR, SAMTOR, WRNIP1, LNPEP, PLSCR1, C9orf72, TMEM210, PTCRA, HINT2, NME7, RBM6, SEPTIN1, HS3ST3B1, VNN2, TSACC, SKAP2, RFX1, PLEC, HEMGN, PARVB, ULK4, EHBP1, BANP, TRIM22, PARP10, GDAP2, ERN1, PIK3AP1, SFTPB, CCL4L1, TATDN2, ZRANB3, TSC22D4, SACS, ERCC1, USP36, TRAPPC8, PSIP1, PSMA6, TNNI2, RGS2, UFSP2, RPL18A, PPP1R37, RETNLB, CLIC4, EHBP1L1, SCPEP1, HMGB1, MAN2A2, CLCN6, ZNF337, KLHL26, LARS1, SVIP, SH2D3C, CD55, TTF2, EPHA1, TMIGD3, DNAJC12, TTC13, RTN4, BLM, PIP4P1, STAT5A, LY75-CD302, GSE1, SLC9C2, PACS2, ABHD11, NFATC4, FIGNL2, NR4A3, ARL11, ARSG, TP63, C1GALT1, NDUFB7, VRK2, TRMT10A, CCDC6, FBXL3, NEDD9, LRRC14B, ARHGAP15, CMKLR1, KLHL33, FAM178B, SEMA4B, UHRF2, KLHDC3, COXFA4, STARD10, MFNG, SCAI, SLC33A2, SCAMP4, WDR81, C2CD3, CHRNA1, ANKRD36B, PRMT1, TRMT61B, ISG20, L3MBTL2, SFT2D3, IL17RA, TGFBR2, ACOT13, ZP3, UNC13D, ANXA9, H2AC18, RAB3A, PPOX, SIGLEC1, PNISR, F3, RNF146, RNF125, KLHDC9, TMEM259, DENND4A, NOS1AP, ETF1, ZC3H12D, RGS7, IGLL1, HMGCR, KLRG1, LCK, USP4, CORO1C, LETMD1, CCER2, SLC25A19, LIME1, TOGARAM1, DCLRE1B, SPG11, FCGR2C, VNN1, ZFYVE26, TMEM87B, MYBPC2, CNPY3, SERPINE1, GANAB, PFAS, RIOK2, NUDT22, PACRGL, ST8SIA1, PTPN4, MDM2, BRI3BP, TNFRSF10A, OSGIN2, APOL2, PEX13, TAGAP, ARMC5, CIITA, KRI1, FAAP100, FBXO24, HERPUD1, BCDIN3D, P2RY6, ARNT, FLT3, SYTL3, CXCR4, TREML2, GOLPH3L, SLC30A1, PEDS1, DOCK10, ZNF165, ICAM2, USF1, PHLPP1, GATAD2B, ZNF775, COX8A, DUSP10, TARBP2, APBB1IP, TRABD, GLRX, TRIM37, NADK, TIMM10, PPP2R3C, TKFC, NDUFAF3, ITPR2, GORASP1, UNC45A, MVB12A, PIGX, KDM4B, DNASE2, NCOA4, B3GALT2, PSMC3IP, UMODL1, ZSWIM9, ATF5, MVP, OBSL1, ZSCAN25, NAA60, TUSC2, ZP1, E2F7, ATP8B2, MYL11, SPATA2L, BRF1, DCLRE1C, TMEM39A, CCDC88B, KDM4C, CD244, CXXC5, ZNF431, JAZF1, MCM3, ITGB7, MTMR4, CHRNE, H6PD, UBE2F, NOMO2, C2CD2, IL21R, RAP2B, ACAD9, PISD, SRGN, USP19, SEMA3C, AK1, PSMD8, UPF3A, LRRC8D, HDDC3, E2F2, DMTF1, PHF11, CDCA3, TRAPPC9, GPR39, ROR1, DHRS9, IRF5, ARK2N, MRPL38, ALOX5AP, SH3BP2, CD1C, MS4A4A, SNX20, FICD, LRRC1, MGAT1, MARCHF6, SET, PPM1J, FCHSD2, DNAJC25-GNG10, PRDM1, CNN2, NDRG2, TRAF4, NPLOC4, CTRB1, ERCC4, CD300LD, TAOK3, UQCRC2, RUFY4, ZBTB18, CHP1, MPRIP, DFFB, ADGRE5, SH3BGRL, ARL4A, NIBAN3, PRPF40B, SLCO4C1, EBAG9, AP4S1, RPL30, IFIT2, MAD2L2, MARK2, NARS1, CALR, TCF4, CRELD1, FADD, ISOC2, OGG1, APRT, NCF4, ATP5MC1, PIK3CD, METTL16, CD28, ADA2, PLAC8, CHCT1, MZB1, CNDP2, DGKZ, C20orf203, ARHGAP24, CLSPN, ATG2A, LCE3A, TEDC1, EFCAB7, AKAP10, COX5A, SLC11A2, LRFN4, ABHD12, ETV1, WARS2, IFNAR2, OGDH, ADGRG5, PBRM1, BAZ2A, F11R, BBS10, RNF144B, RAC2, VMA22, HNRNPL, RTN4IP1, CD84, RABAC1, RPL36AL, NFX1, IL19, FOXP1, LGALS9B, TNFRSF17, ARHGEF18, EIF4E, PTGER4, TYMS, CHCHD3, CD79A, TMEM14B, OXT, CPEB4, NUMBL, LTB4R, GUCY2D, RPS6KA2, SKA2, SHF, KCNN3, UBALD2, CEP120, ZNF254, TCL1B, ICAM4, QPCTL, PRDX2, SYVN1, TRAF1, DHTKD1, POLG, PANK4, KMO, USP48, CEP19, AARS1, HES6, RAB40B, KIF21B, GNAT3, FKBP14, FYTTD1, IRAG2, PTGES3L-AARSD1, GNB3, PLD4, PIGU, SLC22A14, RCAN1, EEF1A1, EXOSC4, ZNF451, COP1, CDK2AP2, RXRA, MORN1, OARD1, NIBAN2, SEC16A, ARHGAP21, MAP1LC3B2, ZDHHC12, PPM1M, MBD3, PRDM10, ZBTB7A, TP53BP1, BCAS4, SLC38A10, AMPD3, ZBP1, BSG, GPR141, SLC25A23, MGAT5B, POU2F1, OR10T2, ANKRD53, CCDC146, CALHM1, SEMA5B, MYBPH, BORCS5, BORCS6, LMBR1, FCGR2B, TMEM69, GPR55, FCGR2A, SRP19, TUFT1, ANK1, BLNK, ERMN, PITRM1, REXO5, STAM, SMIM13, PLAAT2, PLD6, ALDH3B1, FYN, SCAF11, MSANTD1, GAL3ST4, THAP8, CRYZ, SEC61B, KLHL27, CFAP20, EEF1G, KANSL1L, RASGRP3, STPG2, TIFAB, TRIP10, ZNF837, IDH1, SLC25A45, IFNA2, ETV6, LRRC26, TNFSF15

Column: jciinsight-9-183889-s132.xlsx-Sheet1-Unnamed_3
Genes (66): LRRC53, TRIM63, AFF3, ZBP1, ZNF318, LYRM7, APBB1IP, NCF1, FCRLA, NADK, HERPUD1, STAT5A, ADA2, SAMD9L, YPEL5, PDCD1, NXT1, SGO2, GORASP1, SLC25A23, BMF, FIGNL2, GEMIN7, CIITA, BORCS7, NUDT17, ARHGDIB, CYBC1, AIM2, WDR49, LETMD1, NFE2L2, AK1, SNX20, RUVBL2, NDFIP1, DNASE2, ISG20, CD28, NEMP1, KLHDC9, MC1R, PPP1R37, TNFRSF17, FANCM, TMEM229B, H2BC11, TAPBPL, GUCY2D, CD1C, RFX5, RTN4, SYTL1, DENND4B, SKA2, MINDY1, ZBTB11, CEP19, PPCDC, NIBAN3, PMFBP1, SP2, ACTR3, LNPEP, PSMD8, TRAPPC9

Column: jciinsight-9-183889-s132.xlsx-Sheet1-Unnamed_4
Genes (90): TMEM229B, SETDB2-PHF11, OSM, UMODL1, NR3C1, U2AF2, PSMC3IP, ARL6IP1, H6PD, SLC22A14, MTMR4, CATSPERQ, SLC25A24, NEDD9, UCHL5, C5orf34, NBPF12, NADK, TLR9, SIRPB1, ENTPD6, KLHL27, GPR132, PI16, TMT1A, NIBAN3, RBM6, GNAT3, EVI2B, COXFA4, SELPLG, IGLL1, SPAG8, RGS14, DOCK8, MAP3K14, TRUB1, ZP1, ATP2B4, ANXA4, ETV6, FCRL6, F3, ZSCAN31, TAGLN2, CD1A, SH2B2, CCPG1, MS4A5, OGFRL1, RUNX1, SEMA3C, MZB1, SLA, ANKHD1, CNPY3, NFE2L2, CDC5L, ANKRD28, LRRC1, BIRC3, PACC1, ZNF337, CD55, PLEK, PLAAT2, MOSPD3, LY75-CD302, UBALD2, SYTL3, AFF3, BCL2L13, RUBCNL, JTB, IQGAP2, PRPF40B, TP63, OGG1, SIN3A, SHQ1, RETNLB, TRAPPC3, DFFB, CIITA, GORASP1, ARL6IP6, RAB40B, STARD10, CHRNE, ARHGAP21

Column: jciinsight-9-183889-s132.xlsx-Sheet1-Unnamed_5
Genes (42): TAMALIN, GEMIN7, BLZF1, NME7, DENND4B, PPCDC, SPATC1, ALOX5AP, STAT5A, DNASE2, ZNF318, DOCK8, CD1C, PFAS, SPI1, NCF1, SNX20, TRAPPC9, NIBAN3, ANKRD53, RPL36AL, CYBC1, SGO2, ISG20, CYB561A3, GORASP1, RUBCNL, KLHDC9, WBP2, CD28, PTK6, ICAM4, NFE2L2, CIITA, TKFC, AK1, PMFBP1, SYTL1, ADA2, TAPBPL, PRPF40B, PACC1
